Paper: PMC8360867
Gene lists read by software from the paper's tables and supplementary files (Rummagene). Names were converted to human gene symbols, whatever the organism studied; row order is not kept.

Column: Table1.XLSX-Sheet1-Gene_name
Caption: Click here for additional data file
Genes (198): NOS2, KLHL24, YWHAE, MAPK3, PRKAA1, SQSTM1, TXNRD1, ALOX5, OXSR1, ACSL3, ZEB1, SLC2A3, STAT3, SLC3A2, ANGPTL7, CD44, SELENOS, DPP4, PML, NOX3, NRAS, ATF4, MIOX, MUC1, GPT2, BNIP3, LONP1, ELAVL1, MAFG, LAMP2, HSPB1, AIFM2, EMC2, GOT1, SQLE, ARRDC3, GCLC, JDP2, PEBP1, GPX2, SLC2A12, TP53, TXNIP, IDH1, ZNF419, HNF4A, ACSL4, ATP5MC3, CRYAB, ALOX12B, LURAP1L, ATP6V1G2, PGD, MTDH, AURKA, ACVR1B, HSF1, SETD1B, CHAC1, HIC1, SLC1A4, NFE2L2, PRKAA2, LPCAT3, CS, TUBE1, CDKN1A, RRM2, CDO1, BRD4, ATF3, GLS2, AKR1C1, CAPG, SLC40A1, NOX1, MAPK1, MT3, VLDLR, IREB2, GPX4, SLC7A5, TFRC, KRAS, ATM, NGB, YY1AP1, HERPUD1, ALOXE3, PLIN4, NQO1, SLC2A6, ATG7, ATG5, ALOX12, TF, SCD, KEAP1, PCK2, EIF2S1, CBS, PSAT1, ACO1, PROM2, PANX1, RIPK1, PRDX1, GABPB1, G6PD, FTH1, AKR1C2, HBA1, STEAP3, CDKN2A, FBXW7, PTGS2, GDF15, CEBPG, HSD17B11, FH, CYBB, MT1G, SRC, SRXN1, SLC7A11, SLC2A14, DUOX1, NNMT, DNAJB6, TGFBR1, HSBP1, HMGB1, XBP1, TP63, NFS1, RB1, DUOX2, GCH1, GCLM, ZFP69B, ALB, NCOA4, BECN1, FANCD2, SAT1, ACACA, DDIT3, MAP3K5, ANO6, DDIT4, CA9, SLC2A8, STMN1, UBC, HMGCR, MYB, DRD4, GSS, SESN2, FTL, PHKG2, SOCS1, HMOX1, VEGFA, EGFR, TRIB3, CARS1, MAPK14, TNFAIP3, NCF2, TSC22D3, VDAC2, EIF2AK4, ALOX15B, DUSP1, IFNG, FADS2, AGPAT3, ASNS, NOX5, RPL8, EGLN2, CISD2, ALOX15, PRDX6, SLC2A1, AKR1C3, BAP1, FDFT1, ACSF2, CISD1, RGS4, ABCC1, SLC1A5, HRAS, ISCU, NOX4, DRD5
